Paper: PMC11995543
Source: Rummagene, which extracts columns of genes from supplementary tables. Genes are given as human symbols even where the study used another organism, and not in the table's order.

Column: 12711_2025_967_MOESM1_ESM.xlsx-TableS3-gene
Genes (305): ABHD17C, ACACA, ACAD11, ADAM12, ADAM18, ADARB2, ADCY7, ADGRA2, AGPS, ANKRD28, ANXA11, ARAP1, ARHGAP15, ARHGAP26, ARL15, ASAH1, ASCC3, ATF1, ATG10, ATP10B, ATP2B2, ATXN7, ATXN7L1, BAAT, BAZ1B, BCAS3, BICDL1, BTBD3, C1orf21, C1orf74, C5, C8orf88, CABIN1, CADM2, CADPS2, CAMKMT, CBLB, CD2AP, CDH13, CDH23, CDH6, CDK5RAP2, CFAP299, CFAP44, CHCHD6, CHRM2, CLASP2, CLEC2L, CLGN, CLNK, CLOCK, CLTC, CNBD1, CNST, CPLANE1, CPNE4, CPQ, CRACD, CRMP1, CTDSPL, CTNNA1, CTNND1, CWF19L2, CYP7A1, DCC, DCDC1, DCPS, DDC, DENND2B, DGKB, DHX40, DISP1, DLG2, DLGAP2, DOCK1, DOCK3, DRC4, DSCAML1, DTWD2, DTX4, EBF1, EBF4, EDAR, EFCAB14, EFCAB7, ELAVL2, EMILIN2, ENPEP, ENTREP2, EPB41L1, EPB41L4A, EPB41L5, EPHB1, ERG, EVL, EXOC4, FANCF, FBN1, FBN2, FBRSL1, FEZ1, FGD2, FGGY, FHAD1, FHIP1A, FLII, FOXP2, FRMD6, GADL1, GALNT18, GAP43, GFRA1, GIPC1, GLIS3, GLT1D1, GNPNAT1, GPR162, GPR63, GRAMD1A, GRIK4, GRIP2, GRK7, GRM7, GUCA1B, GULP1, HABP2, HDAC7, HGD, HK1, HOMER2, HS6ST3, HSDL2, HSF1, HSPBAP1, IBSP, IGDCC4, ILF3, INPP5A, IQCJ, KAZN, KCMF1, KHDRBS3, KIAA0319, KIF21A, LEKR1, LEMD3, LGR5, LHFPL2, LIG1, LINGO1, LMNB1, LRBA, LRMDA, LRP6, LSAMP, LSM14B, LVRN, MAGI2, MAMDC2, MANEA, MAPRE1, MARCHF1, MDH1, MECOM, MEIOSIN, MGRN1, MITF, MMP8, MOB3B, MPZL1, MRPL48, MTHFD2L, MTMR12, MUSK, MYL9, MYLK, NALF1, NCOA1, NCOA6, NDUFAF1, NFE2L2, NIM1K, NIPAL3, NIPBL, NKAIN2, NOS2, NPFFR2, NRG3, NRP2, NUDCD3, OLFM3, OSBPL11, P3H2, PALM, PAM, PARN, PBX1, PDE1C, PDE4B, PDE8A, PEPD, PGBD5, PHACTR4, PIGN, PISD, PLCB4, PLD5, PLEKHG5, PLEKHS1, PRKAR2B, PRKD3, PRKN, PRPSAP1, PSMD14, PTGER3, PTPRC, PTPRD, PTPRE, PTPRM, PUS1, PXK, RALGPS1, RARRES1, RASGEF1B, RBFOX1, RBFOX2, RBM47, RC3H1, REV3L, RILP, RIPOR3, RNF114, RNF152, ROBO2, RORA, RPN1, RRH, SAMD9, SCAF4, SDC2, SEZ6L, SLC12A7, SLC1A2, SLC24A3, SLC29A2, SLC35B4, SLC38A12, SLC39A11, SLCO4C1, SNRPC, SOX5, SPEF2, SPON1, SRSF10, ST13, ST8SIA6, STAM2, STK32B, SUGCT, SVEP1, SYK, TAF4, TANC2, TBC1D5, TCF4, TENM3, TEX264, TIMM8B, TMEM208, TMEM243, TMEM50B, TNPO3, TPM3, TRPA1, TRPC1, TRPM3, TTC29, UBASH3A, UGT8, UHRF2, UMPS, UNC13C, UNC5D, UPK1B, USP30, VASN, VEPH1, VPS13C, VTI1A, VWA8, VWC2, WDFY2, WDFY4, WDR17, WRN, WSCD1, XPC, XPO4, ZBTB11, ZFAT, ZFP82, ZFYVE27, ZMAT4, ZMIZ1, ZNF133
